Source: Rummagene, which extracts columns of genes from supplementary tables. Genes are given as human symbols even where the study used another organism, and not in the table's order.

Genes (60): ABCC9, ACE2, ADAM10, ADAMTS5, ALDH2, ALPL, ANPEP, AXL, C5AR1, CA2, CASP3, CES2, CETP, CPT1A, CTSC, CXCR1, CXCR2, DPP4, EDNRA, EDNRB, EPHX2, FABP1, FABP3, FABP4, FABP5, FOS, GSTK1, HDAC9, HIF1A, HNF4A, HSD11B2, HSPA1A, IDH1, IGFBP3, INSR, ITGA4, ITGA5, JUN, KDR, MIF, MME, MMP14, MMP2, MMP7, NAMPT, PDE5A, PLA2G7, PLAT, PLG, PTGS1, PTGS2, SERPINE1, SLC22A12, SLC5A2, SLC6A2, SORT1, TACR1, TNNT2, TTR, TYRO3
Column: DataSheet_4.docx-0-Gene

Paper: PMC10850565
